Paper: PMC11752618
Source: Rummagene, which extracts columns of genes from supplementary tables. Genes are given as human symbols even where the study used another organism, and not in the table's order.

Column: bbaf019.nxml-Table_7-Therapeutic_candidates
Genes (6): IFNB1, SIRT2, SMAD7, JAK2, CDK4, IL18

Column: supplementary_material_revised2_bbaf019.pdf-1-Associated_gene
Genes (28): AGT, BCL2, NRG1, ACE, AGTR1, ADIPOQ, GCG, TNF, HSPB1, GHRL, GRK2, IL10, POSTN, HMOX1, NOS3, BNIP3, HMGB1, HP, PLN, ENG, ARRB1, NFE2L2, PARP1, MYOD1, UCN2, NPPB, SIRT1, FAS
